Paper: PMC5148867
Source: Rummagene, which extracts columns of genes from supplementary tables. Genes are given as human symbols even where the study used another organism, and not in the table's order.

Column: 12944_2016_Article_386.nxml--Gene
Caption: using a reverse transcription (RT) kit (TAKARA, Japan) following the manufacture’s instructions. Primers (Table **1**)  Sequences for real-time PCR primersIL-1βTNF-αIL-8IL-6LBPTLR4MYD88αS1-caseinGAPDH
Genes (5): GAPDH, IL6, LBP, MYD88, TLR4
